Gene lists read by software from the paper's tables and supplementary files (Rummagene). Names were converted to human gene symbols, whatever the organism studied; row order is not kept.

Genes (6): ATP5PF F2 F3 F5 F7 F8
Column: polymers-12-01366.nxml--Blends
Caption: (yield stress (σy), stress, and strain at break (σb and εb)) are reported in **Table 8**  Tensile properties of the films obtained from each blendF1F2F3F4F5F6F7F8

Paper: PMC7361961
